Paper: PMC6239416
Gene lists read by software from the paper's tables and supplementary files (Rummagene). Names were converted to human gene symbols, whatever the organism studied; row order is not kept.

Column: v1.xml-Table_2-Family
Genes (6): F2 F7 ATP5PF F3 F8 F5
